Source: Rummagene, which extracts columns of genes from supplementary tables. Genes are given as human symbols even where the study used another organism, and not in the table's order.

Genes (58): ABCB1 ACE ADAM17 AKT3 ALK AR CASP8 CCNA2 CCNB1 CCND1 CCNE1 CDK1 CDK2 CDK4 CDK5 CHRM1 CHRNA4 CHRNB2 CREBBP CTSD CYP3A4 DPP4 DRD1 DRD2 GABRA1 GABRG2 GRM5 HDAC2 HDAC4 HSP90AA1 HTR2C ITGA5 ITGAV ITGB1 KDR MAOA MMP1 MMP3 MMP7 MMP9 NOS2 NOS3 NR3C1 PDGFRA PDGFRB PDPK1 PIK3CA PIK3CD PIK3CG PLAT PLK1 PSEN1 PSMB5 PTGS2 ROCK1 TERT TLR4 TOP2A
Column: 12967_2024_5059_MOESM2_ESM.xlsx-Sheet1-Unnamed_1

Genes (57): ACVRL1 ADORA1 ALOX12 AOC3 APH1A AXL CA1 CA2 CA3 CAPN1 CDK5R1 CHRM4 CHRM5 CNR1 CNR2 CSK DPP9 DRD3 DUT EHMT2 ERAP1 ERAP2 F3 FNTA FNTB GABRB3 GHSR HSD11B1 KCNH2 KDM1A KIF11 LNPEP MAP3K14 MAP4K4 MC4R MDM4 MMP8 NCSTN NTRK3 OPRD1 PDE3A PNMT PRKCD PSENEN PSMB1 PSMB2 RET RPS6KA1 SCN4A SCN5A SCN9A TACR1 TLR7 TLR8 TOP1 TYRO3 YES1
Column: 12967_2024_5059_MOESM2_ESM.xlsx-Sheet1-Unnamed_4

Paper: PMC10926570
